Paper: PMC7270081
Source: Rummagene, which extracts columns of genes from supplementary tables. Genes are given as human symbols even where the study used another organism, and not in the table's order.

Column: 41467_2020_16466_MOESM7_ESM.xlsx-FIGURE_5-Unnamed_12
Genes (28): CCL2, CCL3, CCL4, CCL5, CCL7, CSF1, CSF2, CXCL10, IFNG, IL10, IL13, IL17A, IL18, IL1A, IL1B, IL2, IL22, IL27, IL3, IL31, IL4, IL5, IL6, IL9, LIF, TGFB1, TNF, VEGFA

Column: 41467_2020_16466_MOESM7_ESM.xlsx-FIGURE_5-Unnamed_24
Genes (27): CCL2, CCL3, CCL4, CCL5, CCL7, CSF1, CSF2, IFNG, IL10, IL13, IL17A, IL18, IL1A, IL1B, IL2, IL22, IL27, IL3, IL31, IL4, IL5, IL6, IL9, LIF, TGFB1, TNF, VEGFA
